Gene lists read by software from the paper's tables and supplementary files (Rummagene). Names were converted to human gene symbols, whatever the organism studied; row order is not kept.

Genes (6): ATP5PF, F2, F3, F5, F7, F8
Column: pntd.0007753.s003.docx-0-Generation; pntd.0007753.s002.docx-0-Generation; pntd.0007753.s002.docx-1-Generation; pntd.0007753.s002.docx-2-Generation; pntd.0007753.s002.docx-3-Generation; and 1 more
Caption: are within the manuscript and its Supporting Information files S1 Table.docx, S2 Table.docx and **S3 Table**  Frequencies of resistant alleles I1,016 and C1,534 by site and generation in absence of pyrethroids.High-density intervals (HDI) 95% were calculated for each biological replicate separately.(DOCX)  Click here for additional data file

Paper: PMC7117762
